Paper: PMC8477010 (part 2 of 7)
Gene lists read by software from the paper's tables and supplementary files (Rummagene). Names were converted to human gene symbols, whatever the organism studied; row order is not kept.

Column: Table_8.XLSX-ASD-related_risk-Unnamed_217
Genes (6): CAMTA2, CRHR2, FAM168B, KAT2B, MYH9, PNMA6A

Column: Table_8.XLSX-ASD-related_risk-Unnamed_218
Genes (6): ABCA1, CSNK1D, KAT6A, MED13, NECAB3, ZBED11

Column: Table_8.XLSX-ASD-related_risk-Unnamed_219
Genes (6): CSNK1E, FAM8A1, HDAC5, KATNAL2, RHOBTB3, RNF123

Column: Table_8.XLSX-ASD-related_risk-Unnamed_220
Genes (6): ADPRHL1, ALDOC, CTNND2, FBXW11, KCNJ10, STK3

Column: Table_8.XLSX-ASD-related_risk-Unnamed_221
Genes (6): CCNK, CUL3, DNAJC27, FCRL6, KCNMA1, PHF12

Column: Table_8.XLSX-ASD-related_risk-Unnamed_222
Genes (6): CUL7, FER1L5, KCNQ2, MLIP, SOX2, TBC1D9

Column: Table_8.XLSX-ASD-related_risk-Unnamed_223
Genes (6): ADCY1, CPE, CUX1, FLG, KCNQ3, SNAP23

Column: Table_8.XLSX-ASD-related_risk-Unnamed_224
Genes (6): CLCN3, CX3CR1, FREM3, KCTD13, PIR, SRPRA

Column: Table_8.XLSX-ASD-related_risk-Unnamed_225
Genes (6): CPNE3, CYLC2, FHL2, GALNT18, KDM4B, TRIM2

Column: Table_8.XLSX-ASD-related_risk-Unnamed_226
Genes (6): DAB1, ERLEC1, GOLGA5, KDM5B, RAPGEF2, SP110

Column: Table_8.XLSX-ASD-related_risk-Unnamed_227
Genes (6): DAGLA, GRAMD2A, KDM5C, PPARGC1A, SLC16A14, ZFP36L1

Column: Table_8.XLSX-ASD-related_risk-Unnamed_228
Genes (6): B3GAT1, CADPS, DAPK1, HECTD1, ITGB5, KDM6B

Column: Table_8.XLSX-ASD-related_risk-Unnamed_229
Genes (6): ATG2A, DAPP1, HAPLN4, HOXD1, KHDRBS2, PLAAT4

Column: Table_8.XLSX-ASD-related_risk-Unnamed_230
Genes (6): DCTN5, GFAP, IFI30, KIAA1586, NRXN2, SUGP1

Column: Table_8.XLSX-ASD-related_risk-Unnamed_231
Genes (6): ACTR1B, BGN, DCUN1D1, IFI44L, NEXMIF, TRIM3

Column: Table_8.XLSX-ASD-related_risk-Unnamed_232
Genes (6): ARHGEF17, DDC, EMP1, IFNA10, KIRREL3, TRAPPC14

Column: Table_8.XLSX-ASD-related_risk-Unnamed_233
Genes (6): APPL2, CDK5, DDX11, EIF4G2, IFT88, KMT2A

Column: Table_8.XLSX-ASD-related_risk-Unnamed_234
Genes (6): DENR, HIPK3, IL17RA, KCNS2, KMT2C, TRAF3IP2

Column: Table_8.XLSX-ASD-related_risk-Unnamed_235
Genes (6): CACNG2, DGKK, IL3, KMT2E, LY96, SLC1A2

Column: Table_8.XLSX-ASD-related_risk-Unnamed_236
Genes (6): ADGRG1, DIP2A, JAKMIP1, KRR1, MADD, PCSK1

Column: Table_8.XLSX-ASD-related_risk-Unnamed_237
Genes (6): DIP2C, KIAA0232, LAMA1, PITPNM1, SEMA4B, SLC38A1

Column: Table_8.XLSX-ASD-related_risk-Unnamed_238
Genes (6): CDK5R2, CEP295, DLG1, LAMB1, LYN, NUP98

Column: Table_8.XLSX-ASD-related_risk-Unnamed_239
Genes (6): DLGAP1, KIR2DL2, LEP, NUAK1, PTPN5, USP3

Column: Table_8.XLSX-ASD-related_risk-Unnamed_240
Genes (6): ATP2B3, CAMKK2, DLGAP2, GATAD2A, KLB, LMX1B

Column: Table_8.XLSX-ASD-related_risk-Unnamed_241
Genes (6): ATP5F1B, DLX1, FYN, KLHDC10, LRBA, YARS1

Column: Table_8.XLSX-ASD-related_risk-Unnamed_242
Genes (6): CAMKV, CUX2, DLX2, GPT2, KMT2A, LRFN5

Column: Table_8.XLSX-ASD-related_risk-Unnamed_243
Genes (6): CAND1, CIB1, DLX6, LARP4B, LRP2, TBC1D25

Column: Table_8.XLSX-ASD-related_risk-Unnamed_244
Genes (6): BCCIP, CHD4, DMXL2, LRRC1, LRRFIP1, UBL4A

Column: Table_8.XLSX-ASD-related_risk-Unnamed_245
Genes (6): BLTP3B, CTSH, DNAH10, LTN1, LZTR1, TMEM268

Column: Table_8.XLSX-ASD-related_risk-Unnamed_246
Genes (6): C2CD2L, DNAH17, LZTS2, MAP3K14, RUFY3, USP5

Column: Table_8.XLSX-ASD-related_risk-Unnamed_247
Genes (6): ATN1, CAPRIN2, DNAH3, EMP3, MACROD2, MEGF6

Column: Table_8.XLSX-ASD-related_risk-Unnamed_248
Genes (6): CDR2, DNAJC19, MAGEL2, MEMO1, NINJ1, SASH1

Column: Table_8.XLSX-ASD-related_risk-Unnamed_249
Genes (6): DNER, MAOA, NOMO1, SLC33A2, SOBP, TRIOBP

Column: Table_8.XLSX-ASD-related_risk-Unnamed_250
Genes (6): ABCG4, CUL9, DNM1L, MAPK3, MLANA, NES

Column: Table_8.XLSX-ASD-related_risk-Unnamed_251
Genes (6): DNMT3A, MARK1, MORC3, PDE8B, WASF2, ZNF25

Column: Table_8.XLSX-ASD-related_risk-Unnamed_252
Genes (6): AK2, DOCK1, LDB2, MBD1, MOV10, WWC1

Column: Table_8.XLSX-ASD-related_risk-Unnamed_253
Genes (6): DOCK4, HMGXB3, MBD3, MUC21, PALLD, RETREG2

Column: Table_8.XLSX-ASD-related_risk-Unnamed_254
Genes (6): DOCK8, H2AJ, MBD4, MTMR7, MYH2, UNC5A

Column: Table_8.XLSX-ASD-related_risk-Unnamed_255
Genes (6): ATL1, DPP10, MBD5, NACC1, PLXNA1, PRDX1

Column: Table_8.XLSX-ASD-related_risk-Unnamed_256
Genes (6): DPP4, HERC1, MCM4, NAPRT, SCAP, SLC7A2

Column: Table_8.XLSX-ASD-related_risk-Unnamed_257
Genes (6): DPYD, EIF4G1, MCPH1, MEN1, NDST4, NFKB1

Column: Table_8.XLSX-ASD-related_risk-Unnamed_258
Genes (6): DPYSL2, GRSF1, MDGA2, NEDD9, RPL18, SLC4A3

Column: Table_8.XLSX-ASD-related_risk-Unnamed_259
Genes (6): ARHGEF11, DECR1, DPYSL3, MECP2, NFE2L3, PIKFYVE

Column: Table_8.XLSX-ASD-related_risk-Unnamed_260
Genes (6): APC2, DRD1, LAP3, MED13L, NFKBIL1, OTUB1

Column: Table_8.XLSX-ASD-related_risk-Unnamed_261
Genes (6): DRD2, FGR, MEF2C, MPHOSPH8, NIN, SPTBN1

Column: Table_8.XLSX-ASD-related_risk-Unnamed_262
Genes (6): CEND1, CHPT1, DSCAM, HDLBP, MET, NINL

Column: Table_8.XLSX-ASD-related_risk-Unnamed_263
Genes (6): DST, MFRP, NMT1, OGDHL, STK25, STOX1

Column: Table_8.XLSX-ASD-related_risk-Unnamed_264
Genes (6): BIRC6, DUSP15, HADHB, MIB1, NUDT17, PPP1R7

Column: Table_8.XLSX-ASD-related_risk-Unnamed_265
Genes (6): AAK1, ALDH1L1, DVL1, MKX, MRTFB, NXPE4

Column: Table_8.XLSX-ASD-related_risk-Unnamed_266
Genes (6): DVL3, LRP10, MNT, NPTN, OLFM3, TRAK2

Column: Table_8.XLSX-ASD-related_risk-Unnamed_267
Genes (5): DYDC1, EPHA4, OR2T10, SLC9A6, ZFP36

Column: Table_8.XLSX-ASD-related_risk-Unnamed_268
Genes (6): CHD5, DYDC2, MSR1, NDRG4, OR4C11, TAGLN2

Column: Table_8.XLSX-ASD-related_risk-Unnamed_269
Genes (6): ASH1L, EFR3A, LRIG1, MTF1, NSF, OR52M1

Column: Table_8.XLSX-ASD-related_risk-Unnamed_270
Genes (6): ABCF2, DLGAP3, EGR2, MTHFR, NTRK2, P2RX5

Column: Table_8.XLSX-ASD-related_risk-Unnamed_271
Genes (6): ARHGEF2, C11orf87, EIF3G, ENTREP1, MTOR, PARD3B

Column: Table_8.XLSX-ASD-related_risk-Unnamed_272
Genes (6): AP2M1, EIF4E, MEF2D, MYH4, PAX5, PPP1R14B

Column: Table_8.XLSX-ASD-related_risk-Unnamed_273
Genes (6): DNAJC6, EIF4EBP2, EPB41L1, MGST1, MYO16, PCDHA13

Column: Table_8.XLSX-ASD-related_risk-Unnamed_274
Genes (6): ELAVL2, KIF21B, KLF15, MYO9B, PCOLCE, RPRML

Column: Table_8.XLSX-ASD-related_risk-Unnamed_275
Genes (6): ELAVL3, MAP7D1, MYT1L, PCSK2, RNF26, VANGL2

Column: Table_8.XLSX-ASD-related_risk-Unnamed_276
Genes (6): CD151, EML1, NAA15, PER2, PHKG2, SIPA1L2

Column: Table_8.XLSX-ASD-related_risk-Unnamed_277
Genes (6): AKT3, EN2, NAALADL2, PFKFB2, RHPN2, SNCB

Column: Table_8.XLSX-ASD-related_risk-Unnamed_278
Genes (6): CADPS2, EP400, IPO13, NAV2, PFKL, SUCLG2

Column: Table_8.XLSX-ASD-related_risk-Unnamed_279
Genes (6): EPC2, HLA-A, NBEA, ORC5, PLCD4, PRRC2C

Column: Table_8.XLSX-ASD-related_risk-Unnamed_280
Genes (6): ARID1A, EPHA6, GNAI2, NCKAP1, PLEKHO1, PRKAG2

Column: Table_8.XLSX-ASD-related_risk-Unnamed_281
Genes (6): ACTL6A, EPHB2, NCKAP5, POLRMT, SLC8A2, THY1

Column: Table_8.XLSX-ASD-related_risk-Unnamed_282
Genes (6): ATP6V1B2, CAMSAP2, EPHB6, IGFBP7, NSMCE3, PRSS38

Column: Table_8.XLSX-ASD-related_risk-Unnamed_283
Genes (6): ACTL6B, EPPK1, NDUFA5, PSD3, SGIP1, SRGN

Column: Table_8.XLSX-ASD-related_risk-Unnamed_284
Genes (6): EPS8, FOXO3, NEO1, PSMD12, SMAP2, TMT1A

Column: Table_8.XLSX-ASD-related_risk-Unnamed_285
Genes (6): ERBB4, IRF2BPL, LIX1, NF1, PTPN13, SYNGR1

Column: Table_8.XLSX-ASD-related_risk-Unnamed_286
Genes (6): EMSY, GPAM, NFIA, RAB2A, TRO, ZNF423

Column: Table_8.XLSX-ASD-related_risk-Unnamed_287
Genes (6): ERBIN, GFRA2, IQSEC3, NFIX, RAD21L1, RPN2

Column: Table_8.XLSX-ASD-related_risk-Unnamed_288
Genes (6): CAMK2G, EGR1, ERG, NINL, RCBTB1, TMX1

Column: Table_8.XLSX-ASD-related_risk-Unnamed_289
Genes (6): ERMN, MERTK, NIPBL, PFKP, PTK2B, REXO1

Column: Table_8.XLSX-ASD-related_risk-Unnamed_290
Genes (6): ESRRB, GPI, MAPK8IP1, NLGN1, OAF, RIPPLY1

Column: Table_8.XLSX-ASD-related_risk-Unnamed_291
Genes (6): DSE, ETFB, KRT222, NLGN3, RNF146, ZMIZ2

Column: Table_8.XLSX-ASD-related_risk-Unnamed_292
Genes (6): CIT, F13A1, MPP1, NLGN4X, RNF213, SHMT2

Column: Table_8.XLSX-ASD-related_risk-Unnamed_293
Genes (6): ARHGEF6, GABBR2, KCNIP4, MED13L, NLGN4Y, RPAP1

Column: Table_8.XLSX-ASD-related_risk-Unnamed_294
Genes (6): GRIN1, LRP1, NOS2, NPAS2, RPS6KA3, SCRG1

Column: Table_8.XLSX-ASD-related_risk-Unnamed_295
Genes (6): HCN1, IDH3G, NR2F1, PLP1, RUNDC1, TGM2

Column: Table_8.XLSX-ASD-related_risk-Unnamed_296
Genes (6): FBXO8, IQSEC2, NPM2, NR3C2, PREX1, RUNDC3B

Column: Table_8.XLSX-ASD-related_risk-Unnamed_297
Genes (6): DEPP1, KCNMA1, NRCAM, PTPRN, S100G, SLC12A5

Column: Table_8.XLSX-ASD-related_risk-Unnamed_298
Genes (6): CHD6, GOT2, KCNQ2, NRP2, SAT1, SCAMP2

Column: Table_8.XLSX-ASD-related_risk-Unnamed_299
Genes (6): ALDH9A1, IQSEC2, MACROD2, NRXN1, PTPN3, SCNN1D

Column: Table_8.XLSX-ASD-related_risk-Unnamed_300
Genes (6): CDH5, MED12, NFYC, NRXN2, SCP2, USP22

Column: Table_8.XLSX-ASD-related_risk-Unnamed_301
Genes (6): ENTR1, FBN1, NRXN3, SEC61A1, USP9X, VDAC3

Column: Table_8.XLSX-ASD-related_risk-Unnamed_302
Genes (6): ABTB1, FRMPD4, GRM4, NSD1, PON2, SH2B1

Column: Table_8.XLSX-ASD-related_risk-Unnamed_303
Genes (6): ATXN1, CYB5B, ELOVL4, GLRA2, NTNG1, SIK3

Column: Table_8.XLSX-ASD-related_risk-Unnamed_304
Genes (6): CKMT1B, FXYD5, HSD11B1, NTRK1, SLC25A23, SLC25A39

Column: Table_8.XLSX-ASD-related_risk-Unnamed_305
Genes (6): EML2, HUWE1, MAP3K9, NTRK3, PDK4, SLC25A6

Column: Table_8.XLSX-ASD-related_risk-Unnamed_306
Genes (6): IL1RAPL1, MMP24, NPC2, NUAK1, PLPP7, SLC38A3

Column: Table_8.XLSX-ASD-related_risk-Unnamed_307
Genes (6): DPP6, IMMP2L, KDM5C, NUP133, SLC6A8, TRIP6

Column: Table_8.XLSX-ASD-related_risk-Unnamed_308
Genes (6): ITGB3, KLC1, NQO1, NXPH1, PRSS3, SLC7A7

Column: Table_8.XLSX-ASD-related_risk-Unnamed_309
Genes (6): KCNQ3, NCALD, OCRL, SMAP2, TGFBR2, THRA

Column: Table_8.XLSX-ASD-related_risk-Unnamed_310
Genes (6): CIMAP1D, F8A1, FERMT2, MBD5, PRR12, SORBS1

Column: Table_8.XLSX-ASD-related_risk-Unnamed_311
Genes (6): DCAF12, HK1, NF1, OPHN1, PRKCG, SPATA13

Column: Table_8.XLSX-ASD-related_risk-Unnamed_312
Genes (6): AHDC1, AKR1C3, AP2A2, NIPA1, OR1C1, SPDYC

Column: Table_8.XLSX-ASD-related_risk-Unnamed_313
Genes (6): HIVEP3, KIAA0232, LRP4, NIPA2, OR2M4, SPINK5

Column: Table_8.XLSX-ASD-related_risk-Unnamed_314
Genes (6): AXL, FBXL16, MBOAT7, OR2T10, SCN1B, STAM

Column: Table_8.XLSX-ASD-related_risk-Unnamed_315
Genes (6): CMTM3, MACF1, MECP2, OR52M1, SLC22A17, STARD10

Column: Table_8.XLSX-ASD-related_risk-Unnamed_316
Genes (6): NLGN4X, OTX1, PAM, PRDX6, SMARCA4, SUCLG2

Column: Table_8.XLSX-ASD-related_risk-Unnamed_317
Genes (6): CKMT1A, HLA-E, KDM4B, NR2F1, OXT, TBC1D23

Column: Table_8.XLSX-ASD-related_risk-Unnamed_318
Genes (6): AKAP9, BIN1, OXTR, RPS15A, TERF2, THAP5

Column: Table_8.XLSX-ASD-related_risk-Unnamed_319
Genes (6): CBS, DBI, GNAZ, P2RX5, THSD7A, VPS33B

Column: Table_8.XLSX-ASD-related_risk-Unnamed_320
Genes (6): DOCK4, FGFBP3, IL17RB, MCF2, P4HA2, TM4SF19

Column: Table_8.XLSX-ASD-related_risk-Unnamed_321
Genes (6): CHN1, FOXP1, PACS1, PTPRT, SERF2, TNFRSF8

Column: Table_8.XLSX-ASD-related_risk-Unnamed_322
Genes (6): FOXP2, KANK1, PAH, SYP, TMOD2, TOR1AIP2

Column: Table_8.XLSX-ASD-related_risk-Unnamed_323
Genes (6): GATM, PARD3B, SORBS3, SV2B, TPTE, TTBK2

Column: Table_8.XLSX-ASD-related_risk-Unnamed_324
Genes (6): GRM8, KHDRBS2, PRKN, SEC14L1, TRIM17, YBX1

Column: Table_8.XLSX-ASD-related_risk-Unnamed_325
Genes (6): CAMK1D, KPTN, MSN, PAX5, SH3BP4, TRPM5

Column: Table_8.XLSX-ASD-related_risk-Unnamed_326
Genes (6): APOE, MAPKAPK3, MEF2C, PAK3, PAX6, TSPAN17

Column: Table_8.XLSX-ASD-related_risk-Unnamed_327
Genes (6): ABCF3, ACY1, CDKN1A, PCDH10, TUSC1, XPO7

Column: Table_8.XLSX-ASD-related_risk-Unnamed_328
Genes (6): CNTN3, KIF1A, PCDH15, PWWP2B, SIPA1, TYW5

Column: Table_8.XLSX-ASD-related_risk-Unnamed_329
Genes (6): ABLIM2, FAN1, PCDH19, TULP4, UBN2, XPR1

Column: Table_8.XLSX-ASD-related_risk-Unnamed_330
Genes (6): CEBPD, FCHO1, NRXN1, PCDH9, SCN4B, UGT1A1

Column: Table_8.XLSX-ASD-related_risk-Unnamed_331
Genes (6): GJA1, MAPK13, NRXN2, PER1, UGT1A10, UNC13A

Column: Table_8.XLSX-ASD-related_risk-Unnamed_332
Genes (6): KIFAP3, NRXN3, OLFM1, PHF2, PLIN2, UGT1A3

Column: Table_8.XLSX-ASD-related_risk-Unnamed_333
Genes (6): CAMSAP1, FGD1, PHRF1, PSME1, TOX2, UGT1A4

Column: Table_8.XLSX-ASD-related_risk-Unnamed_334
Genes (6): GABRA3, IPCEF1, PIK3CG, PRRC2B, TDP1, UGT1A5

Column: Table_8.XLSX-ASD-related_risk-Unnamed_335
Genes (6): FAM174B, GPHN, LGALS3, PIK3R2, UGT1A6, ZC3H4

Column: Table_8.XLSX-ASD-related_risk-Unnamed_336
Genes (6): DOP1A, GRIK2, LRP3, PITX1, RAB5C, UGT1A7

Column: Table_8.XLSX-ASD-related_risk-Unnamed_337
Genes (6): AP3B2, CD14, HDAC4, PLCB1, UBA1, UGT1A8

Column: Table_8.XLSX-ASD-related_risk-Unnamed_338
Genes (6): GDAP1L1, HERC2, PLN, RPS6, SYNE1, UGT1A9

Column: Table_8.XLSX-ASD-related_risk-Unnamed_339
Genes (6): DPP10, HOXA1, KCNC3, PLXNA4, SEC11A, UNC79

Column: Table_8.XLSX-ASD-related_risk-Unnamed_340
Genes (6): GLIS3, HRAS, LRRC4B, POGZ, TRAPPC9, USP15

Column: Table_8.XLSX-ASD-related_risk-Unnamed_341
Genes (6): ACLY, FAM241B, ICA1, IRF9, PON1, USP29

Column: Table_8.XLSX-ASD-related_risk-Unnamed_342
Genes (6): DYNLT1, JMJD1C, MAP1B, PPP1R1B, SCAMP5, VAV3

Column: Table_8.XLSX-ASD-related_risk-Unnamed_343
Genes (6): F12, ITGB1, KAT6A, LLGL1, PPP2R1B, VCP

Column: Table_8.XLSX-ASD-related_risk-Unnamed_344
Genes (6): CACNA2D2, HEY2, KCND2, LRRC41, PPP2R5D, VSIG4

Column: Table_8.XLSX-ASD-related_risk-Unnamed_345
Genes (6): DHX30, KCND3, MT1M, NGEF, PREX1, WDR33

Column: Table_8.XLSX-ASD-related_risk-Unnamed_346
Genes (6): B2M, KDM6B, LCMT1, PRICKLE1, RAP1GAP2, WNT7B

Column: Table_8.XLSX-ASD-related_risk-Unnamed_347
Genes (6): ANKRD17, HSDL2, KIF5C, OSBPL10, PRICKLE2, WNT9A

Column: Table_8.XLSX-ASD-related_risk-Unnamed_348
Genes (6): ASNS, KDM6B, MAGEL2, MT1A, PRKCB, XKR6

Column: Table_8.XLSX-ASD-related_risk-Unnamed_349
Genes (6): CDK4, DLG4, MAOA, PPP1R3F, PRKD1, YTHDC1

Column: Table_8.XLSX-ASD-related_risk-Unnamed_350
Genes (6): CHGA, MED13, MTSS2, PRKDC, SBF2, ZFP2

Column: Table_8.XLSX-ASD-related_risk-Unnamed_351
Genes (6): MED13L, MT1X, PRODH, SH3GL2, SNAP25, ZNF490

Column: Table_8.XLSX-ASD-related_risk-Unnamed_352
Genes (6): BCAN, MTOR, NCKIPSD, PSD3, SOD2, ZNF598

Column: Table_8.XLSX-ASD-related_risk-Unnamed_353
Genes (6): ARHGEF11, IGF2BP2, MYT1L, PTCHD1, RAB40C, ZNF853

Column: Table_8.XLSX-ASD-related_risk-Unnamed_354
Genes (6): ACHE, CREBBP, FGFRL1, KMT5B, MYH10, PTEN

Column: Table_8.XLSX-ASD-related_risk-Unnamed_355
Genes (6): ATG16L1, CTDSP2, DCLK1, DCX, PTGS2, TRRAP

Column: Table_8.XLSX-ASD-related_risk-Unnamed_356
Genes (6): CCDC184, CHD3, PDZD2, PTK7, SERPINA3, TAFA2

Column: Table_8.XLSX-ASD-related_risk-Unnamed_357
Genes (6): CHD4, CHSY1, FMR1, LARGE1, PTPN11, SNAP91

Column: Table_8.XLSX-ASD-related_risk-Unnamed_358
Genes (6): AGAP3, DCAF4, EP300, LAMB2, NAA15, PYHIN1

Column: Table_8.XLSX-ASD-related_risk-Unnamed_359
Genes (6): ASB13, EP400, LPP, MICAL2, NLGN1, RAB2A

Column: Table_8.XLSX-ASD-related_risk-Unnamed_360
Genes (6): NLGN2, PSMD2, RAB39B, SETD5, SORT1, UBXN2A

Column: Table_8.XLSX-ASD-related_risk-Unnamed_361
Genes (6): ARID2, CACNA2D3, CCDC50, GABRB1, RAI1, SPIRE1

Column: Table_8.XLSX-ASD-related_risk-Unnamed_362
Genes (5): AARS1, DIDO1, GABRB3, NAV1, RANBP17

Column: Table_8.XLSX-ASD-related_risk-Unnamed_363
Genes (5): GAN, KIAA0513, NCOA1, PUM1, RAPGEF4

Column: Table_8.XLSX-ASD-related_risk-Unnamed_364
Genes (5): DTNA, GNAS, RBFOX1, RPH3A, SLITRK4

Column: Table_8.XLSX-ASD-related_risk-Unnamed_365
Genes (5): CPNE5, DAGLA, GRPR, REEP3, TRIO

Column: Table_8.XLSX-ASD-related_risk-Unnamed_366
Genes (5): ARHGAP32, CLASP1, HEPACAM, RELN, TMEM130

Column: Table_8.XLSX-ASD-related_risk-Unnamed_367
Genes (5): APC, JARID2, PPL, RERE, TSC2

Column: Table_8.XLSX-ASD-related_risk-Unnamed_368
Genes (5): BIRC6, KANK1, POPDC3, RGS7, UBQLN1

Column: Table_8.XLSX-ASD-related_risk-Unnamed_369
Genes (5): AGTPBP1, CAMSAP1, KCNJ2, PREP, RHOXF1

Column: Table_8.XLSX-ASD-related_risk-Unnamed_370
Genes (5): CCKBR, DICER1, DTX1, KDM5B, RIMS1

Column: Table_8.XLSX-ASD-related_risk-Unnamed_371
Genes (5): AGAP2, EIF4G2, KMT2A, RIMS3, SRA1

Column: Table_8.XLSX-ASD-related_risk-Unnamed_372
Genes (5): GTF3C2, IFT122, KCNH3, KMT2C, RIT2

Column: Table_8.XLSX-ASD-related_risk-Unnamed_373
Genes (5): ADAMTS18, CALY, HNRNPUL1, NHSL1, RNF135

Column: Table_8.XLSX-ASD-related_risk-Unnamed_374
Genes (5): APBB3, DOLK, MAST2, PCNX2, ROBO2

Column: Table_8.XLSX-ASD-related_risk-Unnamed_375
Genes (5): FOXG1, GLUL, LRRC20, NCOR1, RPL10

Column: Table_8.XLSX-ASD-related_risk-Unnamed_376
Genes (5): GPD2, NMNAT2, PCNX1, RC3H1, RPS6KA2

Column: Table_8.XLSX-ASD-related_risk-Unnamed_377
Genes (5): ARHGEF4, GRIN2A, MCM4, PLXNA2, RPS6KA3

Column: Table_8.XLSX-ASD-related_risk-Unnamed_378
Genes (5): GRIN2B, PRPF8, RBFOX1, SATB2, TNS3

Column: Table_8.XLSX-ASD-related_risk-Unnamed_379
Genes (5): FBXO33, LRFN5, NACAD, SBF1, SRRM2

Column: Table_8.XLSX-ASD-related_risk-Unnamed_380
Genes (5): DDX24, LRP2, SCFD2, TLE3, TTYH3

Column: Table_8.XLSX-ASD-related_risk-Unnamed_381
Genes (5): C6orf136, NIPBL, SCN1A, TNKS, ZFHX2

Column: Table_8.XLSX-ASD-related_risk-Unnamed_382
Genes (5): LRFN5, NEXMIF, SAP130, SCN2A, USP34

Column: Table_8.XLSX-ASD-related_risk-Unnamed_383
Genes (5): ABHD14A, ARHGAP11B, DAB2IP, SCN4A, USP9X

Column: Table_8.XLSX-ASD-related_risk-Unnamed_384
Genes (5): MAP2K5, SDC2, STXBP1, TAFA3, ZNF462

Column: Table_8.XLSX-ASD-related_risk-Unnamed_385
Genes (5): FAT3, FIBP, GABBR2, HDLBP, SEMA5A

Column: Table_8.XLSX-ASD-related_risk-Unnamed_386
Genes (5): CYP2E1, HECW2, PTEN, SETBP1, TMEM8B

Column: Table_8.XLSX-ASD-related_risk-Unnamed_387
Genes (5): CPLX1, HNRNPH2, SETD2, SLC6A1, TMEM63B

Column: Table_8.XLSX-ASD-related_risk-Unnamed_388
Genes (5): ARRB1, HNRNPU, SETD5, SYNE1, TRIM3

Column: Table_8.XLSX-ASD-related_risk-Unnamed_389
Genes (5): ABR, HMG20A, ITPR1, SETDB1, SORL1

Column: Table_8.XLSX-ASD-related_risk-Unnamed_390
Genes (5): ADCY5, ARHGAP20, KCNB1, MADD, SETDB2

Column: Table_8.XLSX-ASD-related_risk-Unnamed_391
Genes (5): AGAP2, ICA1, KCNJ10, SEZ6L2, UNC13C

Column: Table_8.XLSX-ASD-related_risk-Unnamed_392
Genes (5): ANK3, EPGN, KCNT1, MAPKBP1, SGSH

Column: Table_8.XLSX-ASD-related_risk-Unnamed_393
Genes (5): GNAS, KDM5C, PAK6, SGSM3, VSNL1

Column: Table_8.XLSX-ASD-related_risk-Unnamed_394
Genes (5): CORO2A, HERC1, MDGA2, SECISBP2L, SHANK1

Column: Table_8.XLSX-ASD-related_risk-Unnamed_395
Genes (5): LRP1, MAGEE1, MTF1, PCDH10, SHANK2

Column: Table_8.XLSX-ASD-related_risk-Unnamed_396
Genes (5): MICAL2, MTHFR, OXR1, PPP3CA, SHANK3

Column: Table_8.XLSX-ASD-related_risk-Unnamed_397
Genes (5): IDH3A, MAPK8IP3, NACC1, NAV2, SHOX

Column: Table_8.XLSX-ASD-related_risk-Unnamed_398
Genes (5): GAL3ST3, KIF21A, NFIA, SASH1, SIN3A

Column: Table_8.XLSX-ASD-related_risk-Unnamed_399
Genes (5): FAM47A, SBF1, SLC12A5, SMARCC2, TWF2

Column: Table_8.XLSX-ASD-related_risk-Unnamed_400
Genes (5): CIBAR2, DNAI7, MAP3K12, SETX, SLC1A1

Column: Table_8.XLSX-ASD-related_risk-Unnamed_401
Genes (5): ANKRD52, DLG3, FAT1, SLC1A2, SLITRK5

Column: Table_8.XLSX-ASD-related_risk-Unnamed_402
Genes (5): FBXO33, KLC2, RTN1, SLC22A15, SRGAP3

Column: Table_8.XLSX-ASD-related_risk-Unnamed_403
Genes (5): BTRC, FBXO40, SLC12A6, SLC22A9, UBE3C

Column: Table_8.XLSX-ASD-related_risk-Unnamed_404
Genes (5): ABCA2, CD99L2, DISP2, FCRL6, SLC25A12

Column: Table_8.XLSX-ASD-related_risk-Unnamed_405
Genes (5): ABCG1, AFTPH, FEZF2, SLC27A4, TLE3

Column: Table_8.XLSX-ASD-related_risk-Unnamed_406
Genes (5): ADAP1, FGA, NCOA2, SLC38A10, ST3GAL6

Column: Table_8.XLSX-ASD-related_risk-Unnamed_407
Genes (5): AGAP1, FHIT, GLCE, NTRK3, SLC4A10

Column: Table_8.XLSX-ASD-related_risk-Unnamed_408
Genes (5): ALS2, FLT1, SLC6A1, ZCCHC14, ZNF365

Column: Table_8.XLSX-ASD-related_risk-Unnamed_409
Genes (5): ANKRD17, FOLH1, PELI3, SLC6A3, TCF25

Column: Table_8.XLSX-ASD-related_risk-Unnamed_410
Genes (5): AP3D1, FRK, NCOR1, SLC6A4, THEMIS

Column: Table_8.XLSX-ASD-related_risk-Unnamed_411
Genes (5): APBA1, GABRA1, SGSM2, SLC6A8, ZBTB24

Column: Table_8.XLSX-ASD-related_risk-Unnamed_412
Genes (5): APC2, CLTC, FIG4, GABRA4, SLC7A3

Column: Table_8.XLSX-ASD-related_risk-Unnamed_413
Genes (5): ARHGAP21, GABRA5, GNAL, SLC9A6, TESC

Column: Table_8.XLSX-ASD-related_risk-Unnamed_414
Genes (5): ARHGEF11, GABRQ, MINK1, RAB15, SLC9A9

Column: Table_8.XLSX-Cell-type-specific-Unnamed_1
Genes (19): C7, DLX5, FEZF2, FGF1, GAS2L3, GDA, GPR17, KCNAB1, KCND2, LHX8, MAG, MEF2C, NEFL, NRXN3, RAB37, SLC1A6, SOX5, ST8SIA3, TSHZ3

Column: Table_8.XLSX-Cell-type-specific-Unnamed_2
Genes (26): AASS, BBLN, C11orf52, CCK, DGKD, ERG28, FEM1A, FOXG1, GABRA1, GFAP, GRIK4, IL1B, ISL1, LAMP5, LHX6, MEF2C, MOG, NDRG2, NEUROD6, NT5E, RASGRF2, SATB2, SCN1B, SMC4, TGFBR3, ZCCHC12

Column: Table_8.XLSX-Cell-type-specific-Unnamed_3
Genes (29): ABCB9, ABHD17C, ADAMTS5, AQP4, CHMP1B, CPNE9, CREG2, CST3, EFNB2, FGD3, GLRA2, HEPACAM, KHDRBS3, LAMA2, MOBP, NEBL, NOL4, NRIP3, NUSAP1, NXPH1, PLLP, RCAN2, SIX3, SLC30A3, SNORC, SPMAP1, ST8SIA3, TIMP1, TSHZ3

Column: Table_8.XLSX-Cell-type-specific-Unnamed_4
Genes (28): ABI1, ACADVL, AGT, ARLN, ARX, B3GALT2, BTBD8, CDCA7, DLX6, ENPP6, EXTL1, F13A1, GPR83, MYOF, NEUROD6, NPR3, PARM1, PLA2G7, RAB31, RASGRF2, RCAN2, RGS8, SLC32A1, ST3GAL1, TF, TRMT9B, TTC39B, UBASH3B

Column: Table_8.XLSX-Cell-type-specific-Unnamed_5
Genes (29): ABI3BP, ACHE, ACOT11, ACOT4, AQP4, CASP9, CLDN11, DLX6, DNAAF9, DNER, EML1, EMX1, EPHB1, IFITM1, KCNIP4, MBP, NEFH, NRGN, NTN1, PRDM8, SATB1, SLC32A1, SLC39A12, ST8SIA3, TBR1, TMEFF2, TOP2A, UGT8, VIP

Column: Table_8.XLSX-Cell-type-specific-Unnamed_6
Genes (29): ACOT7, ACSBG1, ACTL6B, ADCYAP1, BEND4, CHEK1, CST3, F13A1, FBXO27, FDXACB1, FSTL5, GABRD, GPR155, ICAM5, IGFBP3, IKZF1, KCNIP4, KIAA0930, MAG, MAL, MLC1, PITPNM1, RPRM, RXFP1, SLA, SORCS1, SPOCK2, TBR1, TIAM2

Column: Table_8.XLSX-Cell-type-specific-Unnamed_7
Genes (29): ACSL3, ACTR2, ADAMTS17, ADRB1, AGBL4, ASCL1, C1S, CAMK2D, CBLN1, CRH, DBNDD2, DIO2, EFNB2, FAM81A, FZD5, GPR158, GRIK1, IGF1, IQGAP2, KCNH3, LPCAT1, MGAT4A, MMD2, NAV3, PDE1B, PLEKHB1, PLEKHH1, SEMA3A, TMEM268

Column: Table_8.XLSX-Cell-type-specific-Unnamed_8
Genes (29): ACSL6, ACTR3, ADAR, ADRA2A, AGBL4, AQP4, BCL11A, C1orf116, CREG2, ERBB3, FA2H, GABRG2, IGFBP5, KCNV1, KIF22, NEUROD2, NTNG1, PDE1B, RGS4, RIN1, RXRG, SASH1, SCRG1, SHF, SLC14A1, SPTSSB, SV2B, TGFBR2, WNT7A

Column: Table_8.XLSX-Cell-type-specific-Unnamed_9
Genes (29): AAMDC, ABCA5, ACSS1, AFAP1, AKAP6, ALDH1L1, BCAN, CENPF, CNIH3, COQ8A, CSDC2, DNAJC12, ENPP2, GAD2, GAS2L3, HBEGF, HTR2A, HTR2C, KCNA2, MAP3K5, MATK, NDNF, NEUROD6, PTGDS, RPH3A, SATB2, SGK2, SPIRE1, ZNF503

Column: Table_8.XLSX-Cell-type-specific-Unnamed_10
Genes (29): ACSS2, ADD2, AGTPBP1, ALDOC, ANKRD13D, CALB1, CAMK2A, CHRM3, CMTM5, CYGB, DGKB, EPHA5, HS3ST2, IL23A, ITM2C, LMTK1, LNX2, MEIS2, MT3, MYO5B, OGDHL, RGS4, S100A9, SHISA2, SLC5A7, SLC6A13, TBR1, TENM1, WEE1

Column: Table_8.XLSX-Cell-type-specific-Unnamed_11
Genes (29): ABCA2, ADCY2, ADRA1D, AKAP7, APOA1, CPLX1, CXCL14, CYGB, CYP1B1, DMD, EIF4EBP1, EML1, ERC1, GAD2, GPR37L1, LDB2, MAL2, MARK1, MBP, MKI67, NR4A3, PDZRN3, RAB3B, RXFP1, SHH, SLC6A1, SYTL2, TMEM144, TTPA

Column: Table_8.XLSX-Cell-type-specific-Unnamed_12
Genes (29): ABL1, ACSBG1, ADD3, ADRA2C, ALG2, ARG2, ASPA, CDH13, CXCL6, DCN, DRAXIN, DTNA, EMX1, GNG13, GPR158, GPR62, GRIN2A, LGR4, PCDHB15, PCP4, PDYN, PROX1, SEMA3A, SLC12A5, SLC30A3, SOX10, STIL, STMN2, TIAM2

Column: Table_8.XLSX-Cell-type-specific-Unnamed_13
Genes (28): ABTB2, ACHE, ADK, AFF3, ALK, ARHGAP15, CHRDL1, GABRA5, GCNT4, GIMAP4, HEPACAM, HTR5A, KCNA1, KCNA6, MAB21L1, MN1, NTRK1, OPALIN, PIK3R1, PLA2G5, PPIP5K1, RAMP1, SCUBE1, SHB, STX1A, TPX2, TSHZ3, TSPAN2

Column: Table_8.XLSX-Cell-type-specific-Unnamed_14
Genes (29): ACAT2, AGAP3, AGL, ANK1, APOE, ARHGAP20, CAPN6, CEBPD, DTNA, FN1, FNDC5, FOXG1, GRAMD2B, ISLR2, KALRN, MAL, MATK, NELL2, NEUROD1, NRXN2, NRXN3, NTS, PDGFC, SLC4A4, SLC60A1, SPOCK3, STEAP2, TMEM63A, WDR76

Column: Table_8.XLSX-Cell-type-specific-Unnamed_15
Genes (29): ACTA2, ADH5, AGFG2, AGPAT3, ANKRD34B, ARHGAP32, ARHGAP36, BCL11A, CNTNAP1, CYP46A1, DTL, ENPP5, ERBB3, EXTL1, FAT4, GABRA1, GALNT14, GRIN2A, KIT, LNX1, MYRF, PCP4, PLAUR, SIAE, SLC1A2, SLC25A18, SLC44A5, SLIT1, SV2B

Column: Table_8.XLSX-Cell-type-specific-Unnamed_16
Genes (28): ADAMTS4, ADI1, AGPAT5, AHI1, ANKRD55, ARL4D, BHLHE41, BIN1, CASZ1, CELF2, DCX, FBXW8, GABRB2, ISLR, KCNC2, KHDRBS2, MARK1, MMP12, MMP24, PADI2, SATB2, SCUBE1, SLC15A2, SLC24A3, SLC25A18, SPOCK2, SYTL2, USP45

Column: Table_8.XLSX-Cell-type-specific-Unnamed_17
Genes (28): ADO, AFF3, AHCYL1, ALOX12B, ANKRD6, ARPP19, AVPI1, CELF4, CXCL14, ELOVL1, ELOVL7, EPHA3, GNPTAB, GPC5, GPR88, GRIK4, LOX, NRGN, OSMR, PCP4, POU6F2, PPP2R2C, RAI14, SIAH3, SLC1A3, SPARCL1, STAB1, SYT10

Column: Table_8.XLSX-Cell-type-specific-Unnamed_18
Genes (29): ADSS1, AIFM2, ALOXE3, APBA1, ARPP21, C1R, CALY, CNNM1, CRHBP, CXCL8, DLX5, EPAS1, F3, FXYD1, KCNA1, LMO7, NEBL, NFYA, NPR3, PLEKHA6, POLB, PPP1R14A, RND3, RTKN, SLC60A1, SOWAHA, SYT1, TP53, WDR47

Column: Table_8.XLSX-Cell-type-specific-Unnamed_19
Genes (29): ACSL6, AGPAT4, AK3, AMZ1, ARAF, ASAP1, BCAS1, CAMK2A, CARNS1, CCL22, CYBB, GDA, GRIK4, ICAM5, ITPR2, LRP5, MPP3, MYO5B, MYT1L, NME5, ONECUT2, PDE1B, PLP1, POU3F4, PPP1R3G, RHBDL1, RIT2, RND1, ZBTB18

Column: Table_8.XLSX-Cell-type-specific-Unnamed_20
Genes (29): AKT2, ALDH9A1, ALOX5AP, ANO5, APLP2, ARHGAP24, ATP1A1, CADPS2, CAPN5, CEND1, CHN1, CPM, CXCR4, EBF1, FZD2, GCNT4, GLCE, KSR2, MYT1L, OSBPL10, PAPPA2, PLXNB3, REPS2, SP8, SYNE1, TGM2, TMEM108, VAT1L, ZCCHC24
